Gene lists read by software from the paper's tables and supplementary files (Rummagene). Names were converted to human gene symbols, whatever the organism studied; row order is not kept.

Genes (6): ATP8B4, CEACAM1, CEBPE, CYP4F3, PADI4, SLC2A5
Column: jtim-12-4-jtim-2024-0013.nxml-Table_1-Gene

Genes (5): CEACAM6, CTSG, OLR1, PCOLCE2, PRTN3
Column: jtim-12-4-jtim-2024-0013.nxml-Table_2-Gene

Genes (5): ARG1, CD24, COL17A1, ELANE, SLPI
Column: jtim-12-4-jtim-2024-0013.nxml-Table_2-Gene_1

Genes (5): CEACAM1, CEACAM8, DEFA4, MMP8, MPO
Column: jtim-12-4-jtim-2024-0013.nxml-Table_2-Gene_2

Genes (5): ABCA13, BPI, LCN2, SERPINB10, TACSTD2
Column: jtim-12-4-jtim-2024-0013.nxml-Table_2-Gene_3

Genes (5): AGTRAP, ATP6V0B, ATP6V0D1, PYCARD, TRAPPC5
Column: jtim-12-4-jtim-2024-0013.nxml-Table_3-Gene

Genes (5): COX8A, CUEDC2, GCHFR, PYHIN1, RHOG
Column: jtim-12-4-jtim-2024-0013.nxml-Table_3-Gene_2

Genes (5): CHMP2A, FCGRT, LTB4R, PLP2, RNH1
Column: jtim-12-4-jtim-2024-0013.nxml-Table_3-Gene_3

Paper: PMC11444471
